Source: Rummagene, which extracts columns of genes from supplementary tables. Genes are given as human symbols even where the study used another organism, and not in the table's order.

Genes (48): AR, BAK1, BMI1, DGAT1, EGFR, ELN, EMD, ERCC1, ERCC2, GCLM, GHR, GPX1, GPX4, GSK3A, GSTP1, HBP1, HDAC3, HSPA1A, HSPA1B, IGF1R, IGF2, IGFBP3, INSR, LEP, LMNA, MAP3K5, MT1E, MXD1, NFKB2, NUDT1, PDGFRA, PIK3CB, PPP1CA, PRDX1, PRKCD, PTK2B, PTPN1, SIRT6, SOCS2, SOD1, SPRTN, STK11, TERF2, TGFB1, TPP2, TRAP1, UCP2, UCP3
Column: aging-15-204843-s004.pdf-0-Gene_name
Caption: set (Supplementary Table 2). A total of 48 ARGs were associated with AML prognosis (**Supplementary Table 3**)

Genes (306): A2M, ABL1, ADCY5, AGPAT2, AGTR1, AIFM1, AKT1, APEX1, APOC3, APOE, APP, APTX, AR, ARHGAP1, ATF2, ATM, ATP5PO, ATR, BAK1, BAX, BCL2, BDNF, BLM, BMAL1, BMI1, BRCA1, BRCA2, BSCL2, BUB1B, BUB3, C1QA, CACNA1A, CAT, CCN2, CCNA2, CDC42, CDK1, CDK7, CDKN1A, CDKN2A, CDKN2B, CEBPA, CEBPB, CETP, CHEK2, CISD2, CLOCK, CLU, CNR1, COQ7, CREB1, CREBBP, CSNK1E, CTF1, CTNNB1, DBN1, DDIT3, DGAT1, DLL3, E2F1, EEF1A1, EEF1E1, EEF2, EFEMP1, EGF, EGFR, EGR1, EIF5A2, ELN, EMD, EP300, EPOR, EPS8, ERBB2, ERCC1, ERCC2, ERCC3, ERCC4, ERCC5, ERCC6, ERCC8, ESR1, FAS, FEN1, FGF21, FGF23, FGFR1, FLT1, FOS, FOXM1, FOXO1, FOXO3, FOXO4, GCLC, GCLM, GDF11, GH1, GHR, GHRH, GHRHR, GPX1, GPX4, GRB2, GRN, GSK3A, GSK3B, GSR, GSS, GSTA4, GSTP1, GTF2H2, H2AX, HBP1, HDAC1, HDAC2, HDAC3, HELLS, HESX1, HIC1, HIF1A, HMGB1, HMGB2, HOXB7, HOXC4, HRAS, HSF1, HSP90AA1, HSPA1A, HSPA1B, HSPA8, HSPA9, HSPD1, HTRA2, HTT, IFNB1, IGF1, IGF1R, IGF2, IGFBP2, IGFBP3, IKBKB, IL2, IL2RG, IL6, IL7, IL7R, INS, INSR, IRS1, IRS2, JAK2, JUN, JUND, KCNA3, KL, LEP, LEPR, LMNA, LMNB1, LRP2, MAP3K5, MAPK14, MAPK3, MAPK8, MAPK9, MAPT, MAX, MDM2, MED1, MIF, MLH1, MSRA, MT-CO1, MT1E, MTOR, MXD1, MXI1, MYC, NBN, NCOR1, NCOR2, NFE2L1, NFE2L2, NFKB1, NFKB2, NFKBIA, NGF, NGFR, NOG, NR3C1, NRG1, NUDT1, PAPPA, PARP1, PCK1, PCMT1, PCNA, PDGFB, PDGFRA, PDGFRB, PDPK1, PEX5, PIK3CA, PIK3CB, PIK3R1, PIN1, PLAU, PLCG2, PMCH, PML, POLA1, POLB, POLD1, POLG, PON1, POU1F1, PPARA, PPARG, PPARGC1A, PPM1D, PPP1CA, PRDX1, PRKCA, PRKCD, PRKDC, PROP1, PSEN1, PTEN, PTGS2, PTK2, PTK2B, PTPN1, PTPN11, PYCR1, RAD51, RAD52, RAE1, RB1, RECQL4, RELA, RET, RGN, RICTOR, RPA1, S100B, SDHC, SERPINE1, SHC1, SIN3A, SIRT1, SIRT3, SIRT6, SIRT7, SLC13A1, SNCG, SOCS2, SOD1, SOD2, SP1, SPRTN, SQSTM1, SST, SSTR3, STAT3, STAT5A, STAT5B, STK11, STUB1, SUMO1, SUN1, TAF1, TBP, TCF3, TERF1, TERF2, TERT, TFAP2A, TFDP1, TGFB1, TNF, TOP1, TOP2A, TOP2B, TOP3B, TP53, TP53BP1, TP63, TP73, TPP2, TRAP1, TRPV1, TXN, UBB, UBE2I, UCHL1, UCP1, UCP2, UCP3, VCP, VEGFA, WRN, XPA, XRCC5, XRCC6, YWHAZ, ZMPSTE24
Column: aging-15-204843-s002.docx-0-symbol
Caption: the reliability of prognostic signature. Human ARGs were obtained from the website of HAGR (**Supplementary Table 1**)

Genes (303): A2M, ABL1, ADCY5, AGPAT2, AGTR1, AIFM1, AKT1, APEX1, APOC3, APOE, APP, APTX, AR, ARHGAP1, ATF2, ATM, ATR, BAK1, BAX, BCL2, BDNF, BLM, BMAL1, BMI1, BRCA1, BRCA2, BSCL2, BUB1B, BUB3, C1QA, CACNA1A, CAT, CCNA2, CDC42, CDK1, CDK7, CDKN1A, CDKN2A, CDKN2B, CEBPA, CEBPB, CETP, CHEK2, CISD2, CLOCK, CLU, CNR1, COQ7, CREB1, CREBBP, CSNK1E, CTF1, CTNNB1, DBN1, DDIT3, DGAT1, DLL3, E2F1, EEF1A1, EEF1E1, EEF2, EFEMP1, EGF, EGFR, EGR1, EIF5A2, ELN, EMD, EP300, EPOR, EPS8, ERBB2, ERCC1, ERCC2, ERCC3, ERCC4, ERCC5, ERCC6, ERCC8, ESR1, FAS, FEN1, FGF21, FGF23, FGFR1, FLT1, FOS, FOXM1, FOXO1, FOXO3, FOXO4, GCLC, GCLM, GDF11, GH1, GHR, GHRH, GHRHR, GPX1, GPX4, GRB2, GRN, GSK3A, GSK3B, GSR, GSS, GSTA4, GSTP1, GTF2H2, HBP1, HDAC1, HDAC2, HDAC3, HELLS, HESX1, HIC1, HIF1A, HMGB1, HMGB2, HOXB7, HOXC4, HRAS, HSF1, HSP90AA1, HSPA1A, HSPA1B, HSPA8, HSPA9, HSPD1, HTRA2, HTT, IFNB1, IGF1, IGF1R, IGF2, IGFBP2, IGFBP3, IKBKB, IL2, IL2RG, IL6, IL7, IL7R, INS, INSR, IRS1, IRS2, JAK2, JUN, JUND, KCNA3, KL, LEP, LEPR, LMNA, LMNB1, LRP2, MAP3K5, MAPK14, MAPK3, MAPK8, MAPK9, MAPT, MAX, MDM2, MED1, MIF, MLH1, MSRA, MT-CO1, MT1E, MTOR, MXD1, MXI1, MYC, NBN, NCOR1, NCOR2, NFE2L1, NFE2L2, NFKB1, NFKB2, NFKBIA, NGF, NGFR, NOG, NR3C1, NRG1, NUDT1, PAPPA, PARP1, PCK1, PCMT1, PCNA, PDGFB, PDGFRA, PDGFRB, PDPK1, PEX5, PIK3CA, PIK3CB, PIK3R1, PIN1, PLAU, PLCG2, PMCH, PML, POLA1, POLB, POLD1, POLG, PON1, POU1F1, PPARA, PPARG, PPARGC1A, PPM1D, PPP1CA, PRDX1, PRKCA, PRKCD, PRKDC, PROP1, PSEN1, PTEN, PTGS2, PTK2, PTK2B, PTPN1, PTPN11, PYCR1, RAD51, RAD52, RAE1, RB1, RECQL4, RELA, RET, RGN, RICTOR, RPA1, S100B, SDHC, SERPINE1, SHC1, SIN3A, SIRT1, SIRT3, SIRT6, SIRT7, SLC13A1, SNCG, SOCS2, SOD1, SOD2, SP1, SPRTN, SQSTM1, SST, SSTR3, STAT3, STAT5A, STAT5B, STK11, STUB1, SUMO1, SUN1, TAF1, TBP, TCF3, TERF1, TERF2, TERT, TFAP2A, TFDP1, TGFB1, TNF, TOP1, TOP2A, TOP2B, TOP3B, TP53, TP53BP1, TP63, TP73, TPP2, TRAP1, TRPV1, TXN, UBB, UBE2I, UCHL1, UCP1, UCP2, UCP3, VCP, VEGFA, WRN, XPA, XRCC5, XRCC6, YWHAZ, ZMPSTE24
Column: aging-15-204843-s003.docx-0-Supplementary_Table_2_Univariate_analyses_of_303_ARGs_for_overall_survival
Caption: analysis was carried out to select ARGs with prognostic values in the training set (**Supplementary Table 2**)

Genes (418): A2M, AARS1, ABL1, ADCY1, ADCY2, ADCY3, ADCY4, ADCY5, ADCY6, ADCY7, ADCY8, ADCY9, ADH1B, ADH5, ADIPOQ, ADIPOR1, ADIPOR2, AGPAT2, AGTR1, AIFM1, AKT1, AKT1S1, AKT2, AKT3, ALDH2, ALDH9A1, APEX1, APOC3, APOE, APP, APPL1, APTX, AR, AREG, ARHGAP1, ATF2, ATF4, ATF6B, ATG101, ATG13, ATG5, ATM, ATP5PO, ATR, AXL, BAK1, BAX, BCL10, BCL2, BCL2A1, BCL2L1, BDNF, BIRC2, BIRC3, BLM, BMAL1, BMI1, BMP2, BMP6, BRCA1, BRCA2, BSCL2, BTK, BUB1B, BUB3, C1QA, CACNA1A, CALR, CAMK4, CAMKK2, CARD10, CAT, CBX7, CCL1, CCL13, CCL19, CCL20, CCL21, CCL26, CCL3, CCL4, CCL7, CCN2, CCNA2, CD14, CD40LG, CD55, CD9, CDC42, CDK1, CDK7, CDKN1A, CDKN2A, CDKN2B, CEBPA, CEBPB, CETP, CFLAR, CHCHD2, CHEK2, CISD2, CLU, CNR1, CREB1, CREB3, CREB3L1, CREB3L2, CREB3L3, CREB3L4, CREB5, CREBBP, CSF2RB, CTF1, CXCL1, CXCL12, CXCL2, CXCL8, CYCS, DBN1, DCTN1, DDIT3, DLAT, DLL3, E2F1, EDARADD, EEF1A1, EEF2, EFEMP1, EGF, EGFR, EGR1, EHMT1, EHMT2, EIF4E, EIF4E1B, EIF4E2, EIF4EBP1, ELN, EMD, ENO1, ENO2, EP300, EPOR, EPS8, ERBB2, ERCC1, ERCC2, ERCC3, ERCC4, ERCC5, ERCC6, ERCC8, ESR1, FADS1, FAS, FBP1, FEN1, FGF21, FGF23, FGF7, FGFR1, FGFR3, FLT1, FOS, FOXL2, FOXM1, FOXO1, FOXO3, FOXO4, GAPDH, GCK, GCLC, GCLM, GH1, GHR, GHRH, GHRHR, GPX1, GPX4, GRB2, GRIA2, GRN, GSK3A, GSK3B, GSR, GSS, GSTA4, GSTP1, GTF2H2, H2AX, HDAC1, HDAC2, HELLS, HESX1, HGF, HIC1, HIF1A, HK3, HMGB1, HMGB2, HOXB7, HOXC4, HRAS, HSF1, HSP90AA1, HSPA1A, HSPA1B, HSPA8, HSPA9, HSPD1, HTRA2, HTT, IFNB1, IGF1, IGF1R, IGF2, IGFBP1, IGFBP2, IGFBP3, IKBKB, IKBKG, IL15, IL1A, IL1B, IL1R1, IL2, IL2RB, IL2RG, IL6, IL6ST, IL7, IL7R, INS, INSR, IRS1, IRS2, IRS4, ITGA2, JAK2, JUND, KCNA3, KL, KRAS, LEP, LEPR, LMNA, LMNB1, LRP2, MAP3K14, MAP3K5, MAP3K7, MAPK14, MAPK3, MAPK8, MAPK9, MAPT, MAX, MDM2, MIF, MLH1, MMP1, MMP10, MMP12, MMP13, MMP14, MMP2, MMP3, MSRA, MT-CO1, MT1E, MTOR, MVK, MXD1, MXI1, MYC, MYD88, MYLK, NBN, NCOR2, NFE2L1, NFE2L2, NFKB1, NFKB2, NFKBIA, NGF, NGFR, NLRP3, NOG, NR3C1, NRAS, NRG1, NUDT1, PAPPA, PARP1, PCK1, PCMT1, PCNA, PDGFB, PDGFRA, PDGFRB, PDPK1, PECAM1, PIAS4, PIDD1, PIGF, PIK3CA, PIK3CB, PIK3CD, PIK3R1, PIK3R2, PIK3R3, PLAU, PLAUR, PLCG1, PLCG2, POU1F1, PPARG, PPARGC1A, PPM1D, PPP1CA, PRDX1, PRKAA1, PRKAA2, PRKAB1, PRKAB2, PRKACA, PRKACB, PRKACG, PRKAG1, PRKAG2, PRKAG3, PRKCA, PRKCB, PRKCD, PRKCQ, PRKDC, PSAT1, PTEN, PTGES, PTK2, PTK2B, PTPN1, PTPN11, RB1, RB1CC1, RELA, RELB, RET, RHEB, RICTOR, RIGI, RIPK1, RORA, RPS6KA5, RPS6KB1, RPS6KB2, RPTOR, SDHC, SERPINB2, SERPINE1, SESN1, SESN2, SESN3, SHC1, SIRT1, SOCS2, SOD2, SP1, SPRTN, SQSTM1, SST, SSTR3, STAT3, STAT5A, STAT5B, STK11, SYK, TAB1, TAB2, TCF3, TFDP1, TGFB1, TICAM1, TIMP1, TIRAP, TLR4, TMEM67, TNF, TNFAIP3, TNFRSF10C, TNFRSF11A, TNFRSF11B, TNFRSF13C, TNFRSF1A, TNFRSF1B, TNFSF11, TNFSF13B, TNFSF14, TP53, TP73, TRADD, TRAF1, TRAF2, TRAF3, TRAF6, TRIM25, TSC1, TSC2, UBB, ULK1, VCAM1, VEGFA, VEGFC, WNT2, XIAP, XRCC6, YWHAZ, ZAP70
Column: aging-15-204843-s007.docx-0-Symbol
Caption: ssGSEA was also performed in 12 aging-related gene sets from National Genomics Data Center (**Supplementary Table 6**)

Genes (767): ABAT, ABCA1, ABCB1, ABCD1, ABHD3, ABTB1, ACADM, ACAP1, ACP5, ACTG1, ACTN4, ACTR3, ADA2, ADAM12, ADAM28, ADAM8, ADAMTS12, ADAMTS3, ADCY9, ADGRE1, ADGRE3, ADRM1, AHCYL1, AHCYL2, AHNAK, AHSA1, AICDA, AIF1, AIM2, AKNA, AKR7A3, AKT3, ALCAM, ALDH1A2, ALDH3A2, ALDH9A1, ALOX15, AMPD2, AMT, ANK1, ANKRD22, ANXA5, APOBEC3A, APOL3, AQP3, AQP9, ARHGAP10, ARHGAP15, ARHGAP25, ARL1, ASB2, ASGR1, ASGR2, ATIC, ATM, ATP10D, ATP5F1A, ATP5F1B, ATP5MG, ATP6V1A, ATP6V1B2, AXL, B3GALNT1, B3GALT2, B3GAT1, BACH2, BASP1, BBS12, BCL11B, BCL2, BCL2L1, BCL6, BIRC3, BIRC5, BLK, BMI1, BRIP1, BST1, BST2, BTN2A2, BTN3A2, BTNL8, BZW2, C1GALT1C1, C1QB, C1QC, C1orf162, C1orf54, C2CD4A, C2CD4B, C3AR1, C5AR2, C5orf15, CA2, CALD1, CAMTA1, CAPG, CAPZA1, CARD8, CASP3, CASP5, CASQ1, CAVIN2, CBX6, CCDC88A, CCL1, CCL13, CCL14, CCL18, CCL20, CCL21, CCL23, CCL26, CCL3L1, CCL3L3, CCL4, CCL5, CCNA1, CCNA2, CCNB1, CCR2, CCR5, CCR7, CCR9, CCT6B, CD101, CD109, CD14, CD151, CD160, CD180, CD19, CD1D, CD2, CD200, CD207, CD209, CD22, CD27, CD300E, CD300LB, CD300LF, CD302, CD33, CD36, CD37, CD38, CD3D, CD3E, CD3G, CD4, CD40, CD47, CD48, CD52, CD53, CD55, CD59, CD6, CD63, CD68, CD69, CD7, CD70, CD72, CD79B, CD83, CD84, CD86, CD8A, CD96, CDA, CDC25C, CDC5L, CDC7, CDH2, CDH3, CDHR1, CDK5, CDK5R1, CDKN3, CEACAM3, CEACAM8, CEBPA, CENPF, CETN3, CFHR3, CFL1, CFLAR, CFP, CHRM3, CHST12, CHST15, CLCN5, CLEC10A, CLEC17A, CLEC1A, CLEC4A, CLEC4C, CLEC5A, CLEC7A, CLEC9A, CLIC2, CLIC3, CLTB, CMA1, CMKLR1, CNPY3, CNPY4, CNR1, CNR2, COL23A1, COL4A1, COL4A4, COL5A3, COX7A2L, CPA3, CPM, CR2, CREB1, CREB3L4, CREB5, CRTAM, CRTC2, CRTC3, CRYBB1, CSE1L, CSF1, CSF1R, CSF2, CSF2RA, CSF3R, CSNK2A2, CSRP2, CSTA, CSTB, CTBS, CTPS1, CTSD, CTSG, CTSS, CTSZ, CXCL1, CXCR1, CXCR2, CXCR4, CXCR6, CYBB, CYLD, CYP27A1, CYP27B1, CYRIA, CYTH1, DAB1, DAB2, DACH1, DAPK1, DAPK2, DAPP1, DARS1, DAXX, DAZAP2, DBNL, DCAF12, DDX17, DDX55, DEPDC5, DGKH, DHFR, DLC1, DLEU7, DLL4, DNAJC12, DOC2B, DOCK9, DPP4, DPYD, DRC2, DUSP14, DUSP2, DUSP6, DYNLL1, DYRK2, EGR3, EIF1, EIF3M, EIF4A1, ELMO2, ELMOD3, EMP1, EMP3, ENC1, ENG, ENPP1, ENTPD5, ERBB3, ESCO2, ETS1, EVI5, EXO1, EXOC6, EXOSC9, EZH2, F11R, F12, F13A1, FABP1, FABP5, FADD, FASLG, FBXO30, FCAR, FCER1A, FCER1G, FCGR1A, FCGR2A, FCGR2B, FCGR2C, FCGR3A, FCGR3B, FCN1, FCRL1, FCRL2, FCRL3, FCRL4, FCRL5, FCRL6, FCRLA, FERMT3, FES, FFAR2, FGF18, FGF2, FGF7, FKBP4, FLT3LG, FN1, FOSB, FOSL1, FOXP3, FPR1, FPR2, FRAT2, FRMD4A, FST, FSTL1, FTL, FUCA1, FURIN, FUT4, FUT5, FYN, FZD2, FZR1, GAB3, GABARAP, GASK1B, GATA2, GATA3, GATM, GBP3, GDE1, GEMIN6, GFPT2, GIPR, GLIPR1, GLS2, GLUD1, GM2A, GMPR, GNAI1, GNG7, GNLY, GPR137B, GPR18, GPR183, GPR25, GPR27, GPR65, GPRC5C, GPSM3, GPT2, GPX1, GRB2, GREM2, GRIN1, GSS, GSTA4, GUSB, GZMA, GZMH, GZMK, GZMM, HAL, HAPLN3, HAVCR1, HDAC9, HDC, HDGFL2, HELLS, HEY1, HIGD1A, HIVEP2, HK3, HLA-DMB, HLA-DOB, HLA-DPA1, HLA-DPB1, HLA-DQA1, HLA-DQA2, HLA-E, HNMT, HOXA1, HRH1, HS2ST1, HS3ST1, HSD11B1, HSPA4, HSPA6, HSPB6, HTR2B, HUNK, HVCN1, IARS1, ICAM2, ICAM3, IDH3A, IFI16, IFITM2, IFT80, IGF1, IGF2, IGFBP5, IGSF6, IKZF1, IL10RB, IL12A, IL17A, IL17C, IL17F, IL17RA, IL17RC, IL17RE, IL18BP, IL1RN, IL21R, IL23A, IL26, IL2RB, IL32, IL34, IL3RA, IL4R, IL5RA, ILDR1, INKA2, INPP5F, IRAG2, IRF1, ISM2, ITGA2B, ITGA4, ITGA9, ITGAL, ITGAM, ITGB1, ITGB2, ITGB4, ITIH2, ITK, IVNS1ABP, KANK2, KDM4C, KIF11, KIR2DL1, KIR2DL2, KIR2DL3, KIR2DS1, KIR2DS2, KIR2DS4, KIR2DS5, KIR3DL1, KIR3DL2, KIRREL3, KLF5, KLHL21, KLHL7, KLRC1, KLRF1, KLRG1, KNTC1, KRT23, KRT80, KRT86, L1CAM, LAIR2, LAMC1, LAMP2, LAMP3, LCK, LCORL, LDB3, LGALS1, LGMN, LILRA5, LILRB5, LIME1, LIPA, LMNB1, LONRF3, LRP1, LRRC32, LRRC42, LSP1, LST1, LTC4S, LTK, MAGED1, MAK, MAN1B1, MAPK7, MARCKSL1, MARCO, MBP, MC5R, MDH1, METRNL, METTL21A, MFAP3L, MGAM, MICA, MICAL3, MICB, MINPP1, MLST8, MMD, MMP12, MMP15, MMP25, MNDA, MOCOS, MPL, MPZL1, MRC1, MS4A1, MS4A2, MS4A6A, MSRB1, MYC, MYL6B, NAA16, NCAM1, NCF1, NCOA4, NCR1, NCR2, NDUFB9, NEFL, NFATC2IP, NFKBIA, NIBAN3, NKG7, NME8, NOL11, NOS2, NOTCH3, NPL, NR4A3, NRP1, NRP2, NTRK1, NUCB2, NUF2, OFD1, OGT, OSBPL1A, P2RX5, P2RY10, P2RY14, PARVG, PDCD1, PDCD1LG2, PDCD6, PDE4B, PDE6C, PDGFRL, PDIA4, PDPN, PELO, PGGHG, PHLDA1, PHRF1, PIK3IP1, PILRA, PKD2L2, PKM, PLA2G4A, PLAU, PLEK, PNOC, PNPLA6, PORCN, PQBP1, PRC1, PRDX1, PROK2, PRSS23, PSAP, PSAT1, PSMC4, PTGDR2, PTGER2, PTGES2, PTGIR, PTGS1, PTGS2, PTRH2, RAB1A, RAB27B, RAB38, RAE1, RAET1E, RALB, RARA, RBMS3, RCSD1, RDX, REPS1, RETNLB, RETREG1, RGS1, RGS16, RHOA, RNASE2, RNASE3, RNF125, RNF128, RNF141, RPL37A, RPS24, RPS7, RPS9, RRAGD, RRP12, RTKN2, RUBCN, RUNX2, RYR1, S100A12, S100A4, S100A8, S100A9, SAMSN1, SAV1, SCG2, SDCBP, SEC14L1, SELE, SELL, SELP, SERTAD2, SETD7, SFXN3, SH2D6, SH3KBP1, SIGLEC1, SIGLEC10, SIGLEC14, SIGLEC5, SIGLEC6, SIGLEC7, SIGLEC8, SIGLEC9, SIK1, SIRPA, SIRPG, SIT1, SKAP1, SLA, SLAMF9, SLC15A3, SLC18A2, SLC25A37, SLC35B3, SLC6A4, SLC7A7, SMAD4, SMCO4, SNURF, SORL1, SOX5, SP100, SPCS3, SPIB, SPP1, SRA1, ST3GAL6, ST8SIA4, STAB1, STAC, STAP1, STAT5A, STAT5B, STEAP4, STX4, SYNM, TACSTD2, TAGAP, TAL1, TBX21, TCL1A, TEX264, TFEC, THBD, THUMPD2, TIGIT, TIMM13, TIPIN, TLR8, TLR9, TMBIM6, TMED2, TMPRSS3, TNFAIP2, TNFRSF10C, TNFRSF11A, TNFRSF17, TNFRSF1A, TNFRSF6B, TNFSF14, TNIP2, TOGARAM2, TOX4, TPK1, TRADD, TRAF1, TRAF3IP2, TRAT1, TREM1, TREM2, TREML1, TREML4, TRIB2, TSLP, TXNIP, TYRO3, UBA52, UBASH3A, UBD, ULBP1, UPK3A, UPP1, UQCRB, USP9Y, VCAM1, VIM, VNN1, VNN2, WIPF1, WNT5B, XPO6, XRCC6, YBX2, ZAP70, ZCCHC2, ZCRB1, ZEB2
Column: aging-15-204843-s005.docx-0-Supplementary_Table_4_List_of_Pan-cancer_immune_metagenes
Caption: different types of immune-related cells. The immune-related gene sets were collected from previous studies (**Supplementary Tables 4**)

Genes (7): DGAT1, EMD, GSTP1, NUDT1, PTPN1, SOD1, STK11
Column: aging-15-204843.pdf-2-Ensemble_gene_ID; aging-15-204843.pdf-2-Symbol

Genes (41): BAK1, BMI1, DGAT1, ELN, EMD, ERCC1, ERCC2, GCLM, GPX1, GPX4, GSK3A, GSTP1, HDAC3, HSPA1A, HSPA1B, IGF1R, IGF2, IGFBP3, INSR, LMNA, MAP3K5, MT1E, MXD1, NFKB2, NUDT1, PIK3CB, PPP1CA, PRDX1, PRKCD, PTK2B, PTPN1, SIRT6, SOCS2, SOD1, SPRTN, STK11, TERF2, TGFB1, TRAP1, UCP2, UCP3
Column: aging-15-204843.pdf-7-Gene_name

Paper: PMC10333094
